Paper: PMC13612222
Source: Rummagene, which extracts columns of genes from supplementary tables. Genes are given as human symbols even where the study used another organism, and not in the table's order.

Column: 41589_2026_2224_MOESM4_ESM.xlsx-counts_mageck-Gene; 41589_2026_2224_MOESM8_ESM.xlsx-1d-SMARCA2_High; 41589_2026_2224_MOESM8_ESM.xlsx-1d-SMARCA2_Low; 41589_2026_2224_MOESM13_ESM.xlsx-4b-SMARCA2_High; 41589_2026_2224_MOESM13_ESM.xlsx-4b-SMARCA2_Low
Genes (1293): OR2F1 RNF216 USP17L4 KBTBD8 KLHL26 KCNG3 PSMB1 ATG2B ZFAND6 USP17L17 SEL1L CUL1 GMCL1 RNF138 KLHL11 RNF224 SEM1 TRIM67 RNF148 SHPRH HECTD1 FBXO4 TNFAIP3 FBXL13 KCTD21 ATG2A ZNRF3 BTBD7 NUP107 USP31 HERC3 NUP43 ASB15 KCNS2 RFPL4B CUL4A TRIM11 POMP TRIM41 ARID1A PSMC6 UBXN6 FBXL2 ARMC5 KCNA2 WDR82 RNF220 PARK7 RNF157 LNX2 RPH3AL USP5 RNF181 USP9X NEDD4L NARF ERCC8 FBXO21 TRIM56 USP17L7 USP28 LRSAM1 RUFY1 ZBTB12 RABGEF1 AMBRA1 FBXO10 BAP1 DCAF8L1 USP17L1 VPS11 ZBTB32 FBXL16 KLHL18 FBXL8 RNF43 FBXW5 UBE2B RNF180 USP39 BCL11A DCAF8 UBE2Z FBXL19 BTBD16 ZBTB34 UBR3 PSMA1 UBXN1 PLK1 CAPN3 KBTBD12 RNF149 STAMBPL1 MTOR KBTBD2 RC3H1 UBOX5 MAGED2 UBE2L5 ASB13 KCNG4 FBXO36 MAP1LC3A GNB2 PSME1 KCNV2 DNAJB2 KLHL12 FZR1 BTBD1 ATE1 UBE2D3 RAE1 DCAF12L1 FRK PIAS2 SCAF11 PAFAH1B1 KCTD11 KCTD6 BRCA1 KLHDC3 WIPI2 ZBTB11 PSMC2 MAP3K1 URM1 USP20 MTAP ANAPC2 WDFY2 RNF19B ANKFY1 MAGEA4 ZBTB44 GSK3A MARCHF2 KCNA10 PIAS3 AREL1 MED8 MINDY3 DCAF4L1 SHKBP1 KCTD13 FBXL3 PSMC3 HERC5 DCAF16 UBIAD1 KCND3 RNF113A UBE3A PATZ1 GAN ATG101 KIAA1586 ATG4C TPR FBXO41 DCAF6 COPS2 FBXW4 FBXL20 ASB7 KLHL20 TRAF4 PIAS4 UBE2J2 PAF1 MYNN PSMB11 KCTD19 FBXO3 TRIM36 SYTL5 UBE2D4 PCGF1 UBA1 TLE2 RNF19A RIT1 FBXO7 UBFD1 KEAP1 OR2C3 FBXO40 NBR1 BTBD9 GABARAPL2 FBXL6 USP24 KLHL24 MARCHF11 RBBP4 KCTD17 UBA6 HERC6 RNF185 ZSWIM2 ATG12 NEURL1B NUP37 ARIH1 UAP1L1 LONRF3 UBE2H WSB2 RAB40B UBE2L6 TBL1XR1 ANAPC1 UBR1 CACYBP KLHL4 NUP58 SPSB2 UBE2M SPSB1 ANAPC4 COPS3 SH3RF2 DEF8 SKIC8 HLTF TRIM64B ZBTB9 FBXW7 FBXL22 NSMCE2 MALT1 ITCH SPOPL TRIM4 MAGEH1 XIAP PSMD14 DCAF11 PSMC3IP RFPL3 PLK5 ISG15 MUL1 UFSP2 UFM1 KLHL28 LRRC14 FBXO48 N4BP1 RNF141 HECW2 KLHL13 CUL5 PCGF2 RIMS1 KLHL14 ASB1 RHOBTB1 FBXO32 RWDD3 ASB9 PRPF8 UBALD2 OBI1 HIC1 FADS1 FBXL7 PHF7 RNF7 USP48 RNF217 RNF215 RFPL4AL1 CUEDC2 TRAF6 FBXO6 TRIM42 ECT2L RANBP2 GPS1 PSMG4 FAU BABAM2 UBXN8 RNF26 PSMB2 KLHL31 ATG9A MRPL49 MTBP EPN1 KCTD14 PSMF1 MEX3A PEDS1 CDC27 UBE2E3 TP53INP1 TRIM48 DCAF12L2 TRIM55 BIRC7 NPLOC4 KLHL8 USP38 ZBTB7B GABARAPL1 OR2G3 LONRF2 COPS8 USP6NL TRIM50 ZBTB22 BFAR LRRC58 COMMD3-BMI1 ZBTB39 OR2B2 SMURF1 NUP62 ZMIZ2 UBE4A CCL28 RNF121 BTBD19 ASB6 TBC1D25 RNF13 OTUD6B BTRC FBXW8 ATG16L2 KLHL30 FBXW2 UBA7 SYTL4 BRWD1 OR2AJ1 RNF144A ZBTB35 DCUN1D4 RBBP6 USP29 DCAF7 KLHL40 SOCS1 ULK1 KLHL33 ZBTB14 KLHL38 CDC23 WSB1 OR2AP1 KCNB2 FBXL18 USP46 USP42 NEURL4 UBTD1 ZNF230 BCL6B TOLLIP LONRF1 ZNF598 USP45 USP25 OTULIN MARCHF5 DET1 FEM1B RNF5 PSMC1 ANAPC13 PELI3 ZBTB25 BTBD3 TOR1AIP2 SPIRE1 OR2D2 TRAIP RNF115 TRIML1 FBXO45 DPF1 GCLC DTX2 BARD1 COPS6 SENP6 SQSTM1 MEX3D USP17L15 BECN1 FBXW9 MAGEB1 BTBD6 UBALD1 RNF169 PIAS1 RNF222 DCUN1D5 NUP54 DTL FUNDC1 DTX4 KLHL15 FBXO27 ZBTB41 KLHL17 OTUD4 KCTD10 OR2B3 FANCL HECW1 UBE2R2 HECTD3 RNF17 HMG20B KLHL6 RNF175 ZC3HC1 SIAH3 TRIM37 TRIM51 TRIM65 KLHL41 CDK2 ABTB3 USP2 NUP50 KLHL27 NDN DVL2 UCHL1 ATXN3 OR2AK2 RSPRY1 RB1CC1 ZBTB8A MID2 TRIM68 PEX2 TRIM58 NFX1 WDTC1 RBBP7 NUP210 FBXL4 UBE2F RCHY1 APPBP2 UBE2C PSMA4 TRIM31 CIAO1 TRIM43B RNF10 UBE2T GLMN DCAF8L2 RC3H2 USP4 TRIM61 ABTB2 UBA3 TBC1D1 UBE2S ASB17 TRIM7 ZNRF1 ATG14 SYTL2 GZF1 PLK4 PSMD9 ASB11 RNF227 SUMO1 KCNS3 MARCHF7 CBLC KLHL32 DDA1 UBE2V1 PSMB7 GNL3 USP17L2 OR2AT4 NUP205 NACC1 KATNB1 AMFR CLTC TRIM47 ZBTB1 CBLL2 ZSWIM8 WDR76 FBXO22 TRIM49 FBXO17 PSMB8 SAG USP22 RAD23A USP13 ASB10 SIAH1 ATG16L1 PSMA6 KCNG1 USP6 RHOBTB3 RNFT1 ATG10 FUS ANAPC7 UBB KBTBD7 TRIM38 OPTN PCGF3 KCNRG GNL3L ZBTB43 PLK3 USP12 RAB40A UBASH3A SKP1 MAP1LC3B WDR53 RNF39 RNF167 PAN2 ZBTB7A USP11 KCNC1 RNF122 ELOC LTN1 MNAT1 DCAF1 LZTR1 TRIM34 RAD23B SPOP RNF123 USP37 RNF225 BIRC2 RFPL4A OTUB2 SPIRE2 ATG3 ATG9B RNF166 DCAF10 WDR59 SNRNP40 FBXO46 PARP11 RFFL JOSD2 RASD2 TBL1X TRIM32 UBE3D UBE3C CPSF1 RNF20 KBTBD11 DDB1 MARCHF3 FBXO2 RNF170 ZSWIM5 SENP7 RUFY2 TRIM64 FGD5 UBR2 KLHDC2 ASB5 UHRF1 PSMD5 EED FAF1 MYCBP2 UCHL5 RNF14 RNF125 STUB1 ZBTB16 MTMR3 SLX4 PELI2 NUP88 FGD4 CAND1 USP30 SOCS7 IKBKG RBCK1 RING1 OR2D3 ZBTB40 TRIM62 MAGEA3 EGR2 TRIM22 CUL2 TINCR CRBN RNF126 OR2G2 MID1 AFP NFXL1 FSCB UBL5 EIF3F KCNG2 MIB1 USP17L21 ATG13 ANAPC11 KLHL2 HMG20A CALR FEM1A FBXO9 SUGT1 PEX10 TRPM4 USP17L8 UBE2W KLHL34 LRRC28 USP44 MAGEB3 RNF146 ZBTB42 RNF103 UBAP1L OR2H1 DCAF12 CDC34 UBL4B HERC1 FBXL17 OR2B6 RNF150 ASB14 FBXO44 PSMB3 UBE2V2 PSMD11 KCNC3 RNF24 WIPI1 FBXO25 TRIM28 IVNS1ABP UBL3 RNF213 FBXO39 BSN NUP35 ATG4B UBE2D1 RNF11 NSMCE1 FBXO5 ZMYND11 PJA2 NOSIP FEM1C SENP1 FBXO30 PHIP WWP1 SH3RF1 PSMD12 TLE1 RNF25 PSMA3 ASB18 USP10 BCL6 DCUN1D3 RNF130 UFSP1 OTUD7B UBE2K PSME4 ZBTB5 UBE2J1 TRIM52 TSG101 RNF128 UBAP2 SF3B3 UEVLD ATG4A USP17L3 KCTD20 ZFYVE19 SENP5 FAM110A DCAF13 BIRC3 ANAPC5 PSMB4 TNIP1 USP8 ASB8 VHL HDAC4 PCGF6 SOCS6 NSD2 NHLRC1 UBE2QL1 MKRN3 ABTB1 WDFY3 NUB1 TRIM39 PSMD8 RNF8 UBXN7 RACK1 TRIM59 PSMA5 USP53 OTUB1 ZUP1 UAP1 SENP2 PSME2 IRF2BPL CCNB1IP1 RAF1 EIF3H TRIM27 CBX4 TRIM40 RICTOR DCST1 PSMD4 SOCS4 PSD USP27X FBXL14 MAGEB2 USP14 RNF187 UBE2D2 TRIP12 OR2B11 TRIM3 FBXO47 ATG7 MARCHF8 TRIM49B KCTD16 KLHL3 SPSB4 HECTD2 FBXO15 UCHL3 RAD54L CDC26 DTX3L UBA52 UBAC2 PSMG3 PLEKHF1 PAK6 KCNC2 ZNRF4 RNF112 PSMD7 KCTD5 FBXO34 BAZ1B NUP155 MKRN2 USP7 UBE2NL RNF32 OR2C1 PJA1 ELOB RNF182 RNF135 FBXO28 NEURL2 RAB40AL RNF31 FBXO16 CUL4B TRAF3 ZBTB8B SYVN1 ZBTB4 USPL1 OTUD5 TTC3 LRRC41 TRIM45 IBTK TRIM72 KLHL36 MARCHF4 FGD2 USP34 TNIP2 PHRF1 MYRIP USP32 RCBTB1 CAND2 SOCS5 UBL7 TRIM23 KCTD15 UNK CBLB RNF139 RAD18 MAGEA8 USP16 FGD1 MAN1B1 KLHL1 USP21 UBE2E2 CDC20 KCTD7 EGR1 UBASH3B PAM CYLD FBXO31 PSME3IP1 RBX1 DDB2 RMND5B UBA2 UBE4B NEURL3 ENC1 KCNS1 SPSB3 PSMB9 UFC1 ZBTB46 RAB40C MGRN1 MAPK15 NUP133 UBE3B GRWD1 DTX3 ZBTB24 MINDY2 KCTD8 ARK2C UBAP2L PSMD13 CHMP3 MEX3C USP17L5 MARCHF9 RAPSN USP50 USP15 KBTBD4 BTBD10 PSMD6 MAGEB4 OTULINL TRIM35 ASPSCR1 KCNB1 OTUD3 WDR5 TRIM24 USP51 RNF212B MPDZ PSMD1 EDEM1 KCNA5 NUP188 TRIM33 SOCS3 PSMA7 RNF212 KCNA7 STX1A ATG4D TOPORS ZBTB3 EPM2A BTBD2 TRIM46 RPL11 OSTM1 SMURF2 NLE1 SH3RF3 USP47 USP9Y DCUN1D1 NUP85 MLPH PSMC4 ZFAND3 GTF2H2 RNF34 MYLIP FBH1 NSD3 ZBTB20 FBXW10 BRAP HECTD4 RCBTB2 RNF114 HIC2 TRIM49C UBR7 NEDD8 KLHL22 LGALS3BP MAGEA1 ZBTB21 MYSM1 MINDY1 HUWE1 ZBTB2 FBXO43 KCTD4 NACC2 IFIH1 CCNF SHARPIN ZBTB7C FBXL12 RNF151 COPS4 ZBTB10 IRF9 PSMA2 ADRM1 VCPIP1 RNF152 CNOT4 PML ZBTB18 TRIM13 DCAF4 UBE2Q2 PSMD3 CHD6 CBX8 WWP2 MDM4 FBXL15 SENP3 USP49 BNIP3L LNX1 FBXO11 NDC1 ZMIZ1 PCGF5 ZBTB45 HERC4 NUP42 NEURL1 MAGEA6 KCTD12 RNF113B RBBP5 ASB16 UBR5 CCIN RNF144B AKTIP PSME3 UBC PCLO HERC2 RNF168 USP40 OR2H2 ANAPC10 PDZRN3 BTBD18 RNF223 KLHL25 USP43 TRIM54 HK2 USP54 TATDN1 NUP160 YOD1 KCNA3 STAMBP KCTD2 NAE1 DCAF5 WDSUB1 NUP214 KLHL21 TRIM8 UBA5 USP19 FBXW11 EYA1 MAFK ZBTB33 DCAF17 USP35 RNF145 PSMC5 RNF186 UBE2A RNFT2 UBE2L3 ASB4 UNKL FYCO1 E4F1 PRAME TNIP3 TRIM15 PSMA8 RNF6 KBTBD6 TRIM77 ELOA2 RNF2 AAAS KCND2 FBXL5 EPN2 KLHL7 AUP1 OR2F2 PSMD10 LMO7 RNF208 ATRX CBLL1 USP1 UBLCP1 KCTD3 FBXO38 COPS7B RIMS2 LRR1 OTUD6A ZBTB49 MINDY4 ANKIB1 COPS7A RFPL1 TNFAIP1 PSMG1 MAGEA2B PPIL2 VPS18 CGRRF1 PRKN ZNF451 CISH RNF41 FBXW10B SHH PLK2 DCAF15 USP26 POM121C COPS9 UBL4A FBXW12 ZBTB6 HIPK2 FGD6 RNF183 UHRF2 ZBED1 UBE2U SAE1 USP36 PLEKHF2 UBTD2 GGA1 ZYG11B ZFAND5 WDR5B TRAF7 TLE3 ANKUB1 TRIM43 ELOA BTBD8 WDR26 NEDD4 KCTD18 ZFTRAF1 TP53INP2 ASB12 HACE1 TULP4 PSMG2 BACH2 RNF111 RNF38 CDCA3 PEX12 DCUN1D2 BAZ1A KCMF1 GABARAP KCNA1 TRIM6-TRIM34 WDR12 TRIM26 CBL UBAP1 TBC1D5 TRIM5 USP17L13 ZRANB1 UBE2G1 SUMO4 POM121 ARIH2 ZBTB47 TRPC4AP FBXO42 TRIM60 DCAF4L2 KCND1 SIAH2 SYTL1 SOCS2 RANGAP1 SMU1 ATG5 TRIM9 TAX1BP1 STBD1 RNF214 CDC16 MKRN1 PWP1 PSMD2 ZFPL1 FGD3 SKP2 BIRC6 COPS5 RELA UBD RNF207 NSFL1C KCTD9 PELI1 ZSWIM6 TRIM2 TRIM21 KCNC4 FBXO33 DPF2 UBXN4 FBXO8 OTUD7A TRIM74 G2E3 SENP8 RFWD3 UBE2N MEX3B KCNA4 UBE2E1 ZBTB17 IQUB TRIM10 SEH1L UBR4 RNF40 SYTL3 MPI CACUL1 PRMT9 VPS8 FBXO24 BACH1 RIOK3 KCNF1 KCNA6 MAGEF1 USP33 PSMB10 BTBD17 KLHL10 MPND ZBTB37 RNF133 TRIM25 UBE2O UIMC1 UFD1 DZIP3 OR2G6 USP18 PSMB6 TRIM17 TRAF2 RHOBTB2 CUL9 TPT1 ZYG11A MARCHF10 MAGEE1 MAGEA10 MARCHF6 MAGED1 RFPL2 KBTBD3 POC1B ZBTB38 SUMO3 TRIM63 ZBTB48 KCTD1 UBAC1 GSK3B MAGEL2 PSMB5 ASB2 DTX1 USP17L10 VPS41 RAG1 CUL7 COP1 NUP93 TRIM6 USP3 MTMR4 CHFR TRIM69 MARCHF1 RNF44 SUMO2 UBE2Q1 KCNV1 SNURF WDFY1 OTUD1 MIB2 KBTBD13 BRCC3 KLHL5 RPL5 KLHL9 NUP153 HK1 HGS KLHL29 PRPF19 RLIM ZNRF2 UBE2G2 ZBTB26 MDM2 UBE2I RNF4 PDZRN4 TRAF5 RMND5A CUL3 KLHL35
